Paper: PMC7160902
Gene lists read by software from the paper's tables and supplementary files (Rummagene). Names were converted to human gene symbols, whatever the organism studied; row order is not kept.

Column: 13045_2020_866_MOESM1_ESM.xls-Supplementary_table_1-1021_gene_panel
Caption: per sample was used. For genomic DNA extracted from either tissue or PBLs, about **1**  Additional file 1. Supplementary table 1. The 1021 panel
Genes (119): ABCA13 ABL1 ACTG1 AFF3 ALK ANKRD30A ARAF ARHGAP29 ASXL2 ATM AURKB BCL11A BCOR BIRC2 BTLA CACNA1D CBR1 CD33 CDC73 CDKN2B CHD3 CKS1B CNTN5 CPS1 CSMD1 CTCF CYBA CYP3A5 DLC1 DNMT3A DPYD EIF2AK3 ELN EMSY EPHA5 EPPK1 ERRFI1 ETV6 EWSR1 FANCD2 FAP FGF23 FGFR1 FMR1 FOXA1 FXR1 GKN2 GNAS GPC3 H1-2 H2BC11 H3-3A HOXA13 HSPA8 IDH1 IGSF10 IMPG1 ITK JAK1 KDM3B KRAS LAMA2 LRP5 MAGOH MDM2 MEF2C MMP2 MSH2 MSH3 MTHFR MUTYH MYO3A NCOR2 NF2 NLRC3 NSD3 NTM NTRK1 OPCML PABPC1 PAX7 PDE4DIP PDK1 PIK3R3 PLK1 PMS2 POLD1 PPP1R17 PRKCB PTGS1 PTPRK RAD50 RANBP2 RET RHOH RPL22 RUNX1 SBDS SETDB1 SI SLIT1 SLX4 SOD2 SRC SRD5A2 SUCLG1 TAF1L TCF4 TGFBR1 TGFBR2 TLR4 TMPRSS2 TPR TSC2 TSHZ2 TYR USP6 XPC ZIC3

Column: 13045_2020_866_MOESM1_ESM.xls-Supplementary_table_1-Unnamed_1
Caption: per sample was used. For genomic DNA extracted from either tissue or PBLs, about **1**  Additional file 1. Supplementary table 1. The 1021 panel
Genes (118): ABCB1 ABL2 ACTG2 ADGRA2 AFF4 AGO3 ANKRD30B ARHGAP35 ARID1A ATIC AXIN1 BCL11B BCL2L11 BIRC3 BLM BRCA1 BUB1 CACNA1E CASP8 CBR3 CD5L CDH1 CDKN2C CHD4 CLCC1 CNTNAP1 COL26A1 CREB3L1 CSMD3 CTNNA1 CYP19A1 DCC DMD DRGX EGFR EPHB2 EPS15 ESR1 EZR FANCG FASLG FGF3 FGFR2 FN1 FOXL2 FYN GLB1L3 GRIN2A H1-3 H2BC12 H3-5 HOXA3 HSPD1 IDH2 IKBKE ING1 ITSN1 JAK2 KEL KMT2C LCP1 LRP1B LRP6 MAML2 MDM4 MGA MMP11 MSH6 MTRR MYC NAP1L1 NCSTN NOD1 NOTCH1 NTRK2 NTRK3 OR11G2 PABPC3 PBX1 PDGFB PHF6 PIP5K1A PLXNA1 POLE PPARG PPP2R1A PRKCI PTGS2 PTPRO RAD51 RASA1 RHEB RHOT1 RPTOR SCUBE2 SDHA SF1 SIN3A SLIT2 SMAD2 SOS1 SRGAP1 STAG2 SUCLG2 TAL1 TCL1A TGFBR3 TLX3 TMEM127 TPM3 TRAF5 TSHZ3 TYRP1 USP8 VEGFA WIPF1 XRCC1 ZNF217

Column: 13045_2020_866_MOESM1_ESM.xls-Supplementary_table_1-Unnamed_2
Caption: per sample was used. For genomic DNA extracted from either tissue or PBLs, about **1**  Additional file 1. Supplementary table 1. The 1021 panel
Genes (116): ABCC1 ACVR1B ACVR2A AHNAK ANKRD36B ARID1B ARID4B ATP12A AXIN2 BCL2A1 BMPR1A BMPR2 BRAF BRCA2 CADM2 CBFB CDA CDK12 CEBPA CHD6 CLDN18 CNTNAP5 CSNK1A1 CTNNB1 CYP1B1 DDX3X DNAH6 DTX1 EIF3A ELAC2 EPC1 EPHB6 ERBIN EXT1 F8 FANCM FAT3 FGF4 FGFR1 FGFR3 FNDC4 FOXP1 FZD1 GLI1 GPX1 H1-4 H2BC17 HCLS1 HDAC1 HOXA9 HSPH1 IFNG IKZF1 INHBA JAK3 JARID2 KIF5B KNSTRN LEF1 LRRC7 LRTM3 MAML3 MAP2K1 MED12 MIB1 MN1 MPL MUC5B MYCL NAV3 NDRG1 NOS3 NOTCH2 NUMA1 OR2T4 PAG1 PALB2 PC PDILT PIK3CA PKD1L2 PLXNB2 POT1 PPP6C PRKDC PTK2 PTPRT RAD51B RAF1 RASGRP1 RHOA RIT1 RSPO2 SDHAF2 SEC31A SF3A1 SLC16A1 SMAD3 SMAD4 SOX10 SRGAP3 STAT3 SULT1A1 TBL1XR1 TCP11 TGM2 TMEM132D TMPRSS2 TRERF1 TTF1 U2AF1 VDAC2 VHL WNK1 YBX1 ZNF384

Column: 13045_2020_866_MOESM1_ESM.xls-Supplementary_table_1-Unnamed_3
Caption: per sample was used. For genomic DNA extracted from either tissue or PBLs, about **1**  Additional file 1. Supplementary table 1. The 1021 panel
Genes (119): ABCC11 ACVRL1 AKAP9 AKT1 APEX1 ARID2 ARNT ATP11B AXL BCL2L11 BNC2 BRAF BRCA1 CAMTA1 CBL CCNA1 CDH11 CDK4 CHD8 CHEK1 CILK1 CLP1 COL1A1 CRLF2 CSNK1G3 CUL3 CYP1A1 DDX5 DNAJC11 DUSP22 EIF4G3 EME2 EPHA1 ERBB2 ERCC2 EXT2 FAM131B FAS FAT4 FGF6 FGFR2 FGFR4 FOXA2 FUBP1 G3BP1 GLI2 GRB7 H2AC6 H3C2 HCN1 HDAC4 HOXC13 IFNGR1 IKZF2 INPP4A KALRN KDM5A KLB LGALS8 LRRK2 MAP2K2 MAP3K13 MEN1 MIOS MLH1 MNDA MRE11 MYB MYCN NBPF1 NCOA4 NEB NOTCH3 NQO1 NUP107 NUTM1 OR4A15 PAK1 PAX5 PCDH18 PER1 PIK3CB PKHD1 PMS1 POLQ PPM1D PRAM1 PRRX1 PTPN13 PTPRU RAD51C RBL1 RET RICTOR RNF213 RSPO3 SDHB SEMA3A SF3A3 SLC1A2 SMARCA4 SMC1A SOX17 SRSF2 STK11 SUZ12 TBX15 TEC THBS1 TNFAIP3 TNN TRIM24 TTL UBE2D2 VEZF1 WNT5A WT1 YY1AP1 ZNF521

Column: 13045_2020_866_MOESM1_ESM.xls-Supplementary_table_1-Unnamed_4
Caption: per sample was used. For genomic DNA extracted from either tissue or PBLs, about **1**  Additional file 1. Supplementary table 1. The 1021 panel
Genes (119): ABCC2 ADAM29 AKT2 ALB APOBEC3B ASCL4 ASXL1 ATP1A1 B2M BCL3 BPTF BRCA1 BRD4 C1QA CAPN7 CCNB3 CCND1 CDH18 CDK6 CHD9 CHEK2 CLSPN COL2A1 CRNKL1 CSNK2A1 CYLD CYP2A13 DEK DNM2 DYSF ELF1 EP300 EPHA4 ERBB3 ESR2 EZH2 FAM135B FAT1 FCGR1A FGFR3 FH FKBP5 FOXO3 G3BP2 GAB2 GLI3 GRM3 H2AC11 H4C9 HDAC9 HGF HOXD11 IFITM1 IGF1R IKZF3 INPP5D KAT6A KDM5C KLF4 LIFR LYN MAP2K4 MAPK3 MET MKI67 MLH3 MNX1 MS4A1 MYBL2 MYD88 NCAM2 NFATC4 NOTCH2 NOTCH4 NR1I2 NUP210 OR4C6 PAK3 PBRM1 PCLO PGR PIK3CG PLAC8 PMS2 POLR2B PRDM1 PRKAR1A PRX PTPN2 RAB35 RAD51D RECQL4 RINT1 ROBO1 ROS1 RUNX1T1 SDHC SEMA3E SF3B1 SLC22A16 SMARCB1 SMC1B SPEN SRSF7 SUFU SVEP1 TBX22 TENM3 THBS2 TNPO1 TOP1 TRIM58 TUBA3C UBR5 VIM WSCD2 XPO1 ZBTB16 ZNF638

Column: 13045_2020_866_MOESM1_ESM.xls-Supplementary_table_1-Unnamed_5
Caption: per sample was used. For genomic DNA extracted from either tissue or PBLs, about **1**  Additional file 1. Supplementary table 1. The 1021 panel
Genes (116): ABCG2 ADAMTS5 ADGRL2 AKT3 AMER1 AMOT ARAP3 ASH1L ATM ATP2B3 BAP1 BCL9 BRCA2 BRD2 C1S CARD11 CCND2 CCT3 CD74 CDH23 CDK8 CHFR CIC CLTC COL5A1 CRTC1 CTLA4 CYP2C19 DAXX DHX35 DNMT1 EBF1 ELF3 ELOC EPAS1 EPHA7 ERBB4 ETS1 FAT2 FCGR2B FLCN FLG FOXQ1 GABRA6 GALNT12 GMPS GSK3B H2AC16 HECW1 HLF HNF1A HOXD13 IFITM3 IL1RAPL1 IL7R INPPL1 KAT6B KDM6A KIF5B KLHL6 LZTS1 MAP3K1 MCC MITF MPO MRTFA MSH2 MYH10 NBN NCF2 NFE2L2 NPM1 NR2F2 NTRK1 NUP98 OR5L2 PCK1 PCSK6 PHF1 PIK3R1 PLAG1 POM121 PRDM16 PRKN PSG2 PTCH1 PTPRB RAC1 RAF1 REL RNASEL ROBO2 RSPO2 RUNX2 SDHD SEMA6A SFPQ SLC67A1 SMARCE1 SMURF2 SPOP SSX1 SYK SYNCRIP TERT THRAP3 TOP2A TOP2B TRIO TUBB3 UGT1A1 WASF3 WWOX XRCC2 ZC3H11A ZNF750

Column: 13045_2020_866_MOESM1_ESM.xls-Supplementary_table_1-Unnamed_6
Caption: per sample was used. For genomic DNA extracted from either tissue or PBLs, about **1**  Additional file 1. Supplementary table 1. The 1021 panel
Genes (116): ABRAXAS1 ACACA ADCY1 ALK ANGPT1 ARFGEF1 ASMTL ATR BARD1 BAZ2B BCLAF1 BRD3 BRD4 C3orf70 CASP1 CCND3 CCT5 CDK13 CDKN1A CHI3L1 CNOT3 COL5A2 CREBBP CRYBG3 CTNNA2 CYP2C8 DDR1 DHX9 DOCK2 ECT2L EGFR ELF4 EPCAM EPHB1 ERCC1 ETV1 FBXW7 FCRL4 FLI1 FLT1 FRG1 GATA2 GATA3 GNA12 GSTM5 H2AC17 HERC2 HMCN1 HOXB13 HSD3B1 IGF2 IL21R INPP4B IRF4 KCNJ5 KDR KIT KLK1 LPP MACF1 MAPK1 MCM3 MLH1 MSH3 MSH4 MYH11 NCF4 NCOR1 NFE2L3 NR4A2 NRAS NTRK2 NUTM2A OBSCN OR6F1 PARP1 PCSK7 PDCD1LG2 PIK3C2A PIK3R2 PLCB1 POM121L12 PREX2 PSIP1 PTCH2 PTPRD RAC2 RARA RELN RNF43 ROBO3 RXRA SERP2 SERPINB3 SGCZ SLC22A2 SLC34A2 SMO SNCAIP SPRR3 STAG1 SYNE1 TBX3 TCERG1 TFDP1 TJP1 TP53 TP53BP1 TRPC5 TUSC3 UMPS WDR90 WWP1 XRCC3 ZFP36L1 ZNF804B

Column: 13045_2020_866_MOESM1_ESM.xls-Supplementary_table_1-Unnamed_7
Caption: per sample was used. For genomic DNA extracted from either tissue or PBLs, about **1**  Additional file 1. Supplementary table 1. The 1021 panel
Genes (116): ACIN1 AFF1 ANK3 APC ARFGEF2 ASPM ATRX BBS9 BCL2 BCORL1 BRIP1 BRSK1 CASQ2 CCNE1 CCT6B CDKN1B CHD1 CHN1 CNOT4 COL5A3 CRKL CSF1 CTNND1 CYP2D6 DDR2 DIAPH1 DOCK7 EEF1A1 ELL EML4 EPHA2 EPHB4 ERCC3 ETV5 FANCA FCGR2A FGF10 FLNC FLT3 FRMPD4 GFRAL GNA11 GNA13 GSTP1 HEY1 HNRNPDL HRAS HSD3B2 IGF2R IL6 IRF2 IRF6 KCNQ2 KEAP1 KRTAP5-5 LRP2 LSMEM1 MAD1L1 MAML2 MAX MDH2 MLH3 MLLT3 MSH6 MSN MYH14 NCK1 NDUFA13 NIN NRP2 NSD1 NTRK3 OGDH P2RY8 PASK PDCD1 PDGFRA PIK3C2B PLCG1 PMS1 POTEG PRF1 PSMB1 PTEN PTPRF RAD21 RB1 RFC1 ROCK1 ROS1 RYR1 SERPINA7 SERPINB4 SH3PXD2A SLC22A3 SNTG1 SOX2 SPSB4 STAT1 TAF1 TCF12 TCF7L2 TENT5C TERT TFDP2 TLE1 TP63 TP73 TRRAP TXNIP UPF3B WDTC1 WWP2 ZFHX3 ZFP36L2 ZNF814

Column: 13045_2020_866_MOESM1_ESM.xls-Supplementary_table_1-Unnamed_8
Caption: per sample was used. For genomic DNA extracted from either tissue or PBLs, about **1**  Additional file 1. Supplementary table 1. The 1021 panel
Genes (114): ACTB AFF2 ANKRD27 AR ARHGAP26 ASTN1 AURKA BCAS1 BCL2L1 BCR BRINP3 BRWD1 BTK C8orf34 CBLB CD22 CD274 CDKN2A CHD1L CIITA CNTN1 COPS2 CSF1R CSF3R CUX1 CYP3A4 DICER1 DIS3L2 DOT1L EGR3 ELMO1 EPHA3 EPOR ERG ETV6 FANCC FCGR3A FGF14 FLT4 FMN2 FUS GIGYF1 GNAQ GNG2 GUSB H2BC5 HIP1 HOXA11 HSP90AA1 HSP90AB1 IGLL5 IL6ST IRS2 ITGB3 KDM2B KIT KMT2A L3MBTL1 LRP4 MAGI2 MCL1 MECOM MET MLLT6 MSR1 MTOR MYH9 NCOA2 NF1 NKX3-1 NRXN1 NSD2 NTHL1 OMD P4HB PAX3 PDCD11 PDGFRA PDGFRB PIK3C2G PLCG2 PMS2 POU2AF1 PRKAA1 PSMB5 PTPN11 PTPRJ RAD54B RBM10 RGS3 RPGR RPS6KB1 RYR2 SETBP1 SETD2 SHH SLCO1B3 SNX29 SOX9 SPTA1 STAT5A TAF15 TCF3 TET2 TFE3 TLL2 TPM3 TSC1 TSHR TYMS USH2A XBP1 ZFPM2 ZMAT3
